Paper: PMC7228066 (part 3 of 4)
Source: Rummagene, which extracts columns of genes from supplementary tables. Genes are given as human symbols even where the study used another organism, and not in the table's order.

Column: pone.0226057.s004.xlsx-LY-DMSO_control_Vs_LY_ERβ_Overexpression; pone.0226057.s003.xlsx-LY-DMSO_control_Vs_LY_ERβ_Overexpression
Genes (2481): CALM2, EFNA5, LPP, METRNL, SEC11C, MACROD1, GATA4, CYP2E1, SLC24A3, CDC42EP3, SYTL4, ACVR2A, TMPRSS13, ARHGAP28, RAB5C, CFAP69, UXT, CNKSR3, TRIM36, ZSCAN12, GLB1L2, CBX2, IRF2BPL, LAMA1, LOXL1, GREB1, BRCA2, HUNK, RRM1, MLXIP, PFDN5, SBK1, ARHGEF26, VWF, TJP3, ZFAND3, RTKN2, APMAP, ST6GAL1, RIC8A, BNIPL, CLIC4, TLR3, PTN, BACH1, SLC15A2, PAGE4, SLC47A1, PCK2, H2AC18, MAGED1, AFG2B, NAALAD2, USP43, HOXC13, CACNA1H, MEX3B, SIM2, CRISPLD2, EDEM1, SUMO2, FANCI, FAM171A2, EGF, HEG1, SRP54, SLC2A12, STARD4, SLC6A9, CISH, TMEM158, TUBA3D, CST1, LRRC20, IER5L, NR6A1, CLGN, TUFT1, EPHB4, ATP12A, ADGRV1, RHOBTB2, RINL, IKBKB, HES1, ZFTA, FAN1, SLC7A5, AJM1, SWI5, CUX2, BCORL1, SIPA1, PANK4, MYADM, COG5, NCOR2, SOX12, AAGAB, UBE2G1, MSI1, ADH5, HSPA1A, LLGL2, TMEM47, SLC29A1, PGPEP1, ADGRA3, SHROOM1, SMIM20, PPM1H, CARMIL1, NECTIN3, AIDA, ARRB1, MMP24, FBXL5, CLEC11A, PRELID3A, ZBTB25, CACNA1I, TRIO, DENND1A, ZMAT2, PAG1, DDX55, GRK1, ZFP36, MAFK, INTS12, SPEN, CLMB, NUCKS1, RANBP2, SAMD12, STEAP1, HNRNPF, ALDH9A1, RMC1, RAB29, CD63, OPLAH, B4GAT1, ACADL, DAB2IP, CDK8, MACROH2A2, KRT80, MAB21L3, TUBE1, ZBTB40, SLC1A2, TRAF4, VIPR1, MAP3K14, EIF1, ZNF850, PPP1CB, MTCL2, IKBKG, KRT8, ZMYND15, HES2, SLCO5A1, ATP1A1, SSR3, THAP11, SNAP91, NAV3, PRIM2, DDB2, ZSCAN25, CORO2A, CDC34, MCUR1, PLEKHG6, DCLK2, FBXL4, PHTF2, AURKB, NUDT18, KIF5C, MIIP, NBPF20, WDR36, PIM1, BCL7A, RPS6KA6, SLCO4A1, DPM1, CEMIP2, LMAN2, FAM162A, CHCHD2, MYEF2, SBNO2, CEP290, SLC2A13, ERCC6L, BFSP1, GUCY1A2, CFL2, LIF, DENND5B, BTG1, ADRA2C, DDIT4, CDYL2, IFI35, KCTD21, TCOF1, UTRN, RNF2, MCEE, SLC9D1, OAS1, GAMT, SERINC2, SMCHD1, DAPK3, ODR4, LOC102724197, PEX11A, NASP, H4C8, S1PR3, CAMSAP2, IQSEC2, RNF144B, GBP2, BBC3, ZNG1B, ANKRD11, MEN1, EGLN2, DGKH, FAM3C, FRMD8, ABHD10, FOXN3, TFPI, OSBPL1A, NRARP, TFG, TXNDC15, PPP1R14C, FNIP2, SCD, CCDC167, MMD, BACE1, GPR161, UGT2B15, MMP16, CPNE3, GPER1, ADRB1, TNFSF15, SPATS2, NUP35, ATP13A3, VPS13A, GRIN3A, C9orf152, ABHD11, KANSL1L, TMEM255B, QRICH2, SH3BP4, NEK9, PEBP4, ATP6V0E2, DIO1, NOS3, CARD6, MSMB, JDP2, NELFCD, FOLH1, CCDC186, KLK15, CAB39L, GSN, BCAP29, USP33, GRAMD1C, ILDR1, GOLM1, RNF144A, GZMM, LCA5L, FUT9, FARP2, PDZD11, C15orf61, PIP, PLEKHO2, FZD4, MTMR9, ECI2, CDC42BPB, USP15, ITPK1, TRIM24, KIF3A, CPEB3, ANG, ELP3, IRX5, BBS10, ELOVL5, MT2A, TLE3, ZNF589, FZD8, PXK, ITGA8, STEAP4, FAAH, YIF1A, STYXL1, RYK, MARS2, BLVRB, TMEM208, G3BP2, BCL6, LRWD1, WASHC3, DIAPH1, RNF223, PGC, HDAC11, ORC5, PTPN13, EPHA6, ANKRD13C, CHCHD5, E2F1, HMGB1, CRIP2, GABRB3, SPINDOC, GFPT2, FAM13C, SWT1, ABTB2, OTULIN, KCTD3, GASK1B, TRAF3IP2, CHURC1, CLEC4M, H2AC6, TRIM16, CAMKK2, PLXDC2, LMNB1, SMIM15, PLCH2, EEF1E1, LYSET, UGDH, PDLIM2, HDHD5, GATAD2A, SEC14L2, SLC16A2, VEZF1, SLC12A7, SORD, LONRF1, SCUBE1, CCDC141, SASH1, GPR65, PDHX, CCDC174, FOXC1, ZBTB37, H3C10, FBN1, ZNF614, SEC62, EHMT2, LY6E, INPP5A, ACADVL, SPRY1, CHPF, CSRP2, TLCD3A, TTYH2, IL20RA, AMER1, ROCK2, SPPL2A, MMP15, HIC2, CCSAP, RTL10, ITGB6, FMO4, PRSS23, HECTD4, ACSS1, PRUNE2, SECISBP2L, PRPS1, SOCS1, CKAP2, UCK1, MAGEA10, MAFB, NAV1, PRR7, IDI1, RAPGEFL1, PPM1J, RNF166, BUB3, CENPN, TRMT1L, LPCAT4, TBL1X, DLG1, NKD2, PMEPA1, POM121, SPOCK2, NEDD4L, RGPD1, TMEM164, FOXP1, DOK7, CHAC1, EDF1, FKBP9, ATP13A2, USP18, SCPEP1, PFKP, BBS4, FRMD3, F2RL1, ROBO1, DRC8, ATP8B3, NCAPD3, EBPL, PCSK6, UBALD2, P3H2, PPP2R5D, HSD11B1L, TCF19, IFT80, SLC16A10, MIDEAS, ZNF304, ARRDC3, NCAPG2, TOP2B, CAPN12, NCOR1, AAK1, RFLNB, RDH10, MFHAS1, RNF34, SOAT1, LRRN1, MAPK6, FDPS, ANO1, HLF, RGPD3, C22orf39, TMEM140, FGF13, TLCD3B, CDC14B, MZT1, H2AZ1, SFXN2, TMBIM1, YPEL1, SLC1A5, SPECC1, WFS1, SH3GL3, ARHGAP1, RFX5, GAS2, FGD4, MSRB3, NMRK1, FKBP5, CTSH, C1orf21, BCL10, CPT1A, SLC19A1, PGM2, FEM1C, AKR7A2, H4C14, SUB1, RAB23, TRAFD1, LHX2, BRD2, GNA11, FAM153A, RHOBTB1, FAM174B, TOR4A, ROM1, RNF24, TMEFF2, CKB, METAP1, SPEG, WSB1, EDEM3, EHD4, SMARCC1, ADAM7, ARHGAP26, KIF13A, TGM2, RAB24, SGCB, LAMA3, TTC7A, MCM5, NINL, FITM2, ZNF703, ZNF354C, GINS3, MSX2, FAXDC2, MAP4K4, APOLD1, TBC1D16, ASB13, PLA2G6, PHF23, SLC45A3, SLC25A25, GCOM1, SLC43A1, NRXN3, CEP192, ZBTB7B, FLRT2, ALAD, HAGHL, DEGS1, PACSIN2, RASEF, ESCO2, TMEM120A, TTC6, PRSS22, ISOC1, POU2AF2, OXCT1, WIZ, DNM1L, RGPD5, ACTR1B, SIPA1L2, IL2RB, NECTIN2, SLC12A2, ADCY1, GALK1, ATXN7L3B, STXBP5, RIT1, ADO, CCNG2, TTK, MVD, FHIP2A, SLC22A15, TBL1XR1, DSC2, NFE2L1, FAM111B, PRDX1, N4BP2, PHLDB2, ATF5, PNRC1, GDPGP1, H1-2, F2R, ATP6V1F, ZMYM3, PCDH1, ITGAL, RND3, MESP1, APPBP2, KCNN2, CD59, BIRC3, EMB, CCDC83, LDHA, CHSY1, RHOV, POLR2F, KIF21A, UNC93B1, METTL9, UHRF1, MARCKS, ORC1, CMTM7, SELENOO, RUNX1, GLRX, SELENOP, KIF11, ASCC3, CIB1, KBTBD7, COL4A2, TP53, MTMR4, MTUS1, RASAL2, POLR1F, AR, AREL1, RARA, FADS2, ZBED3, BROX, ZNF441, PTPN21, RHBDF2, SESN3, MTERF2, SLC37A3, CLN8, CALCOCO2, IFT25, EHF, PCNX1, ARHGEF18, AHNAK, RNF157, UAP1, ARID5B, ZCCHC10, ARC, EDN2, CGNL1, PARD6G, MXD4, IP6K3, HEBP2, CBLL1, ZNF71, LONRF2, C5AR2, SGK3, JAK2, CLDN7, OSBPL8, AGRN, TBC1D10A, DAGLA, PRODH, RASL10A, NCAPD2, NDEL1, SGTB, ADGRL1, FBXW4, RGPD2, CRISP3, GUCD1, CPNE1, DCPH1, GRIK2, PLCL1, PNKD, TRIM35, RAB27B, NSL1, AFF3, TMEM201, FBXO28, MMP13, GRB10, OVOL1, SMTNL2, SDSL, CD34, LBR, KLHL29, CSNK1A1, CDC26, TAF4B, MAP2K3, MIMS2, SPOCK1, ENOX1, MYOZ1, ADAM10, CCDC57, MYL12A, SCAMP1, TPD52L1, LGR4, PIK3AP1, BATF, IMPDH2, TAPBP, SPCS3, CCDC9B, ARFGEF3, ASPH, DUSP16, LARS2, FLNA, EBAG9, LPIN3, ETFBKMT, POFUT4, ITGA1, SYNJ2, REPS1, SH3YL1, HTRA2, KLK13, GPX8, EIF2S2, ZFYVE21, ZNF385B, DLX1, TBC1D1, IGF2R, ADAMTS7, AIFM1, ATPAF1, RGL2, SORT1, NPTX2, RET, CDC42BPA, HLTF, TFAP2C, POLD4, SLC44A2, RPL26L1, EEIG1, C4orf46, MB, AASDHPPT, SLC7A11, SLC52A3, ID2, KBTBD11, MSI2, HACL1, FZD5, SNRPD3, GGT6, KLF4, MEX3C, CXXC5, USP31, ASAH1, RAB37, RALYL, CDKN1C, PHAF1, UCK2, TPD52L2, SYNJ2BP, ADD3, MYH10, BEST1, PIP5KL1, BEND3, TGIF2, ATAD2, C14orf132, CLDN4, BORCS5, COL2A1, CCNA2, CDK5R1, GPR137C, CACNA1S, ECI1, DOCK11, SPIN4, SKIL, TCAF1, ALDOC, KLHL1, ANXA4, TPPP3, GYG1, MEAF6, ASS1, RHOU, CA12, FANCE, EPHA8, KDM4B, MGAT4A, PELP1, SLC2A3, NBPF11, EAF2, PLPP6, VDR, ZBTB44, TOR1AIP2, CASTOR1, ST7, CCN1, FNDC10, AMMECR1, KRT18, GABRG3, LRP12, FAM217B, SELENOS, ABHD17B, OAT, CYP2S1, KCNJ11, SOBP, COL1A2, PER2, EXO1, NOS2, HPX, FASN, MICAL2, PRPF8, SETBP1, MYO1E, FYRD1, ANKRD44, G6PD, BPIFB1, SMOX, TGFA, SHROOM2, C9orf40, FBXO45, ABCC4, SF3B5, SESN1, KRT19, PNLIP, CPE, OAF, SEMA6D, DLG5, ARHGDIA, IL17RA, FBXW2, CAPN8, ZC3H14, CRIM1, FCHSD1, AFF1, VWA2, NHSL1, KCTD17, FADS1, MYOF, WDR5B, SIGIRR, ARRB2, SMPD1, CTR9, COQ8A, ID3, DCLRE1B, UQCC4, ERLIN2, ASCC2, CEL, CRISP1, ANXA11, SEC24D, MTURN, UGT2B17, DGAT2, SMC2, GLIPR2, TBC1D13, MEGF8, TNFRSF19, ABCC8, CDC42EP1, UGT2B28, LIMS3, GOLGA8N, SLC25A10, C1orf116, MAP3K4, ELOVL7, BICD2, KIF3C, ZNF805, MUCL1, ADM2, STAG1, H2BC21, SLC52A2, MAPT, SLC38A1, MED11, IRS1, SPRY3, PHYKPL, GCNT2, MINDY1, ARHGEF37, GLMP, NUMA1, TMEM50B, ELF2, CAD, ARID2, NATD1, RWDD2A, SYTL2, SLC9A7, SPATA18, BAHCC1, IGFBP3, ITGA6, PHLDA1, FBXO38, MOB1B, FRY, CYTH3, PPP1R14B, VASH1, KIF13B, TCF7L2, RBM24, CD55, SLC38A12, PCDH17, PPFIA4, MAP2K4, RAB3D, PHKA1, PGRMC2, SH3GLB1, CRISP2, DIRAS1, EFNB2, NBPF9, SLC2A1, FBXO31, MPHOSPH9, SH3BGRL2, PRKAR2B, WNT5A, PKP1, CYB5A, ADARB1, ATP2A1, SMURF2, IRF7, FOXB2, EML1, FADS3, XXYLT1, NEO1, MIPEP, SLC30A1, ZCCHC24, ANO7, ADGRL2, PPARD, BAZ2B, CLMP, GARRE1, EFCAB12, ATP1A2, RUSC2, MRPS33, IL1R1, SPSB1, SLC38A10, GADD45G, NKX3-2, B4GALNT4, GPT2, PHGR1, DDC, DNAAF2, GNPDA1, BBX, RRAS, MORC4, FTO, HDDC2, PTGFR, LAD1, ELAPOR2, AKAP1, C6orf141, SMIM14, BBIP1, MID1IP1, PLXNA2, GPR27, SSH3, CNOT8, MYPN, RASSF1, BDH1, SIX4, LOX, CD82, TCF3, P2RY2, ZNF385A, CHKA, PHLDA2, SLC38A4, SLFN5, TMED3, CNIH1, CARD14, RUNX2, IMMP2L, SPTBN2, BHLHE40, H2AC19, SHROOM3, MBOAT2, LIN7A, GPRC5A, ATP7B, PDLIM4, GDPD5, EPHB2, FBXL3, HGD, USP6NL, MREG, STRN3, MAP3K20, OCEL1, RGPD4, FERMT2, SLC25A30, ZNF677, CEP128, DPM2, NR5A2, ESPN, TBC1D4, SLC35F2, USP35, SACS, GSTA1, RGS3, CTPS2, TMEM168, FAM8A1, GJB1, PDLIM3, SEC22B, H3-3B, LDB1, TNS1, ACSM1, SCN1B, PLAC1, HNRNPH2, SEMA3F, MLLT3, EEPD1, MMP24OS, ATP6V1D, ZIC2, CCPG1, TRAPPC11, FCMR, GNMT, RASGRP1, RALGPS2, ELK4, MAP2, MAGI3, PPFIBP1, GLA, GNB4, NUPR1, TBX15, GSTM3, ATG2B, HSPA4L, E2F7, FZD9, TTN, YPEL2, SREBF1, NR4A1, SLC67A1, C11orf71, DDIT3, KHDRBS1, SLC39A10, SCARA3, AKAP12, PPFIA2, ADAM22, KCNK1, P2RX2, ANKRD2, THRA, BEND4, TBC1D2, SNX30, SAMD9, TOB1, PDE3B, CARS1, PRKCI, EIF1AY, RRAGD, SLPI, NPR3, LGI3, ZHX1, ABCB11, SYNE3, EIF3J, NEXMIF, ABTB3, PLXNA4, SLC26A2, IQGAP2, OGFOD1, ALDH1A3, RASSF4, GNAL, DUSP8, SLC25A36, MRAS, FUNDC2, PODXL2, ORMDL2, PNPLA7, OCRL, GTF2E2, MAPK4, TENT4B, ZNF823, ETNK2, TBKBP1, BCL7C, IFITM3, H1-0, SI, JAG1, MEX3D, SLITRK3, NKX3-1, SLC41A1, CEP295, WDHD1, CSRP1, RHOBTB3, DNAJC10, ANKRD16, TMT1A, PTBP2, ZNF513, CDX2, TNFRSF10B, H4C9, TIGD1, KRT10, SOX11, MSH6, FHL2, ADAMTS1, BTBD2, ABHD17C, SPART, SPTBN4, HDAC2, NBPF1, CYB561D2, MIA2, ZBTB14, PRTG, ATP1B3, DIP2B, C13orf46, EPAS1, CHD7, DGCR6, ASGR1, LHFPL2, PSAT1, CWF19L2, SLC19A2, CTSD, IFRD1, PLPP1, CYP3A43, PCYOX1, TACC2, PTPRE, COBLL1, DOCK7, HEY1, ABCD3, GBP3, PKP2, PARP4, NDRG2, IL16, ISG20, GUCY1B1, TUBB4B, TOR1A, PHF12, IL32, PSD4, TDRKH, ANKS6, CFAP36, SAP30, SMIM10L2A, MYZAP, ZNF667, USP49, SELENOT, PHF6, ANGEL2, TDRD1, SEMA6A, AP2S1, MBLAC2, CLDN8, KRT15, RXRA, TMEM45B, HMOX1, ATP6AP2, EPHB6, SYNE2, XPO6, C6orf132, GLT1D1, EMG1, HMGCS1, RAMAC, MCM4, CBLB, NXPE3, PYGO1, RHOD, LGMN, SLC35E2B, NUP133, FBXL17, SIDT2, TAGLN, IRX3, TINF2, RRBP1, LRRTM4, CCDC110, DACH2, BSDC1, SIK3, HMGXB3, CDK3, ZBTB1, INF2, ESR2, VASN, C2CD2L, ABCC5, ADAM8, OCIAD1, ERAP1, FAM13A, DNASE2B, SORBS1, ATP6V0D1, SCGB3A1, RIOK3, PLEKHH1, LRRC45, F5, JAM3, NBPF10, PDGFRL, ZMYND19, PRKAA2, HLA-C, FAM219A, SSBP3, CDKN1B, CYP4F11, NAP1L1, LGALS4, MYL6, MYO1B, XBP1, SOX4, CDK1, TFCP2L1, CHD9, PRR13, ADGRG1, YEATS2, IL1B, RPS6KC1, ARFGAP3, RNF150, MICU2, FOXN2, GRHL3, CTNNA2, PCDHB5, ODC1, AGPAT3, TMEM62, ST3GAL1, DOCK4, TMCC1, UBL4A, SIAH2, LIX1L, MRPL52, TBX4, FNBP1L, TPPP, CELSR2, FGD6, EIPR1, SERPINA1, KCTD11, TMC8, PTP4A2, SLC22A5, NBPF14, ADAT3, LLGL1, ZBED11, NOA1, SLC30A4, PGAM4, RNASEL, MAP9, RIMS1, NREP, FANCM, GYG2, ACTN1, HOXA5, CHST8, PHF8, CCDC85B, ANK3, MAP1B, INHBC, B4GALT5, MEX3A, AMHR2, APOL6, TUBA3E, RNF14, ALDH3A2, OSR2, UFM1, MCM7, SSR4, FAU, GZF1, DIPK2A, SCARF2, CRYBG3, SH2B2, SKP2, PTGER4, RBSN, PLIN1, SEC24B, FAM135A, NUCB2, SELENOM, YWHAQ, DEGS2, TXNRD1, ZNF654, QKI, P4HA2, GUCY1A1, C1QTNF9B, RPLP1, GTPBP2, ZNF608, ERICH1, LAMB3, ZNF835, MYC, CASP7, ATP10A, LRIG1, LUZP2, SEC61B, PSEN2, C1QTNF6, CNKSR2, ZNF367, MKLN1, FGFR3, RER1, CYP4B1, HTRA3, FUT3, SOX13, GSTCD, LIG3, DEPDC1, IL17RC, DVL2, TMEM121B, SSX2IP, ACO2, CHD6, CTNNB1, PCNX4, SLC2A4RG, RPGRIP1L, UQCC2, STC2, GCG, SELENOK, DDAH2, ACP3, HPN, TRIM4, DNAJB6, MPP3, FANK1, TGFBR3, TAX1BP3, TRRAP, PELI2, CAPN2, LRRC73, DNPEP, CYP4F8, MICAL1, CASKIN1, FOSL2, CSAD, ARSJ, TNFAIP8, BMPR1A, AK4, PLA2G4D, ST3GAL5, MGAT4B, LAG3, TRIM49D2, EPS8L2, TPCN1, SNX14, PPIF, AMOTL1, RNF10, CDKN1A, ARHGEF17, PMM2, FAR1, IL6ST, PCP2, KY, ROPN1L, MKRN3, HLA-B, B4GALT1, ATP7A, APP, CENPW, FIGNL1, GCNT1, FBXW11, TMPRSS11E, EVC, LMAN2L, GEMIN4, SYT7, CCDC138, GATA2, TPD52, C17orf58, FAM120C, TARP, H4C15, BAMBI, PET100, DUSP7, POT1, TLR6, CLIP1, PKNOX2, CXADR, RSPH3, PLCB4, ACBD5, GMNC, CEP57L1, FAM177B, HTRA1, TUBA4A, NDUFAF2, CDK4, GSTK1, STK17B, MYH9, MAML3, FMNL2, BNIP3, SPAG1, POU2AF1, OGDHL, JUND, WWC3, MGAT1, FOXD4, NFE2L3, RNF130, SLC35F6, TMEM87A, ALDH1A2, LNX2, TNFRSF12A, EPB41L4B, NAT1, MPZL2, KLK11, ZBTB39, C22orf23, CETN2, IRF6, GSE1, FMN1, CNTN2, HMGN2, TMED2, HK1, SP6, IL4R, SMOC2, NUDC, SCAMP2, DUSP2, RALGDS, ARMH4, PIEZO1, ITPR3, ACTB, ZNF595, GPR158, ITPKB, NTNG1, VTN, IL17RB, STK39, SH3D19, IRX2, SCNN1A, MOGAT2, DNHD1, TTC21A, DRC10, PRMT6, VASH2, OPTN, RTN4RL2, PIAS1, TXNDC16, NUDT3, ZNF165, CBL, TMED9, ANTXR1, ARL6IP5, GHR, SLC29A4, ATP11A, PTPRM, BORCS7, HOXC9, NPAS2, TMEM79, RMI2, TMEM109, SDC4, NAP1L3, EDAR, SCARB2, TDP1, ATP8B2, WWC2, SYBU, GPAM, ADAMTS12, NEBL, CHD8, LOC102724250, LAMP2, RAI2, GDAP1, FLVCR1, APOL2, TRIM56, VPS26C, SOCS2, NME5, MPC1, IL1RAP, TFDP1, GNAI1, MTOR, TMTC2, RBP3, SLC4A8, CTNND1, RELL1, LMAN1, SLAIN1, PTPRS, PPP1R3D, GBP1, NOX5, WDR18, TMCC3, SLC23A2, PPM1A, AKAP13, PBX3, RPS6KL1, LRRC14B, MOSMO, ATP8B1, IPMK, SLC27A6, ZFP36L2, PIK3CD, COL26A1, MAGED4, NUP62, AJUBA, SP100, XAB2, REXO5, PRKACB, TTR, PPM1M, EHD3, HLA-F, PTPRN, LRRC32, MRPL54, MATN2, ATP8A2, EPOP, AQP3, TTC21B, GSTT2B, TMF1, TRAM1, HOMER2, ELFN1, NUDT2, ALS2CL, AMIGO1, PLCD3, PPP2R3B, THRSP, TAGLN2, SLC25A11, PFKFB3, FAM222A, GLP1R, LNPEP, EZR, MYL12B, FKBP4, RASL11A, BRI3BP, PDE10A, STX3, MTHFR, DARS1, MMS22L, SPATA13, MGST1, CD24, GTSE1, DAD1, ARHGEF4, TSPAN5, ZSWIM6, ARHGEF2, NFKBIB, OSTF1, ATXN2, LTBP2, NCKAP5, NCKAP5L, CEP44, MBD3, RRM2, CHST14, RFX7, PMP22, PPFIBP2, MAP3K6, BACE2, UPB1, LDHD, ABLIM3, NDRG1, CLHC1, PCM1, PTCH1, FLNB, KLHL17, DIPK1B, FNBP1, DNMT1, OCLN, SLC2A8, MAP2K6, TNS4, RAB4A, CRB3, CCND1, FRYL, BEST3, LBHD1, DAPK2, ZFP30, PRRT1B, THSD7A, WNT7B, TG, TENM1, ABCC11, SCNN1G, DBI, FDX1, EPB41L3, CYP2U1, LIMD1, TGIF1, EHD1, EPHA2, DDX47, PELI1, PRSS27, ENTPD3, TPRN, AK3, SLAIN2, H3C6, RIOX2, TPBG, PLAAT3, ACSL3, CEBPB, SYNJ1, TMEM131L, EAF1, TAB3, TMPO, ZNF827, PARP8, ETV6, MYDGF, AOPEP, ZNF652, PMEL, DEPDC1B, ABCC1, PALLD, LMTK3, MYO6, GOLPH3L, EPN2, STARD5, KBTBD8, MED12L, CBFA2T2, ZDHHC7, MLLT1, ASRGL1, CYB5R2, STX2, PPP2R2A, RNF145, CEACAM1, SLC16A8, MCM2, PLEKHA5, FOXK2, SYNPO, DRAM1, PRKD1, HSPA4, CARNS1, AHSG, SPRYD7, CST4, KLF5, FAM135B, GALNT7, SLC3A2, CEP70, PLEKHA7, CHRNA2, BTG2, DLG4, ELP5, SP8, FSCN1, EPPK1, SRD5A1, SP140L, ECE1, RASSF3, CSRNP1, ARHGAP35, CAPN13, TRPM8, NR3C2, TBC1D8, CASP4, MYB, TRIM3, TIMP2, ZDHHC20, GSTT2, TAF1A, TFRC, IQCN, DPP4, CLU, CFAP184, TUBB4A, SPRED1, ZNF142, MAT1A, PDE9A, SCRIB, GPRC5B, CDCA4, THSD4, KANK3, NDUFB2, RPS6KA4, TMEM64, ACAA1, OTOF, ATP2C2, NBN, SAMD15, GCLM, CFAP70, AMFR, ZNF362, NIN, NR2F6, CDK14, CTNND2, B4GALNT2, NUDT9, CST3, TP53I3, TENT4A, SLC10A3, TFF1, SH3BP5, CPLX1, NIT1, TSC22D1, BDP1, WDR1, FOS, SLC5A3, RAB40B, UGT8, PLA2G12A, PLK4, MEIS1, AHCTF1, RHOB, SLC25A17, CES3, ATP8A1, ZYX, TWF2, SLC50A1, TBC1D9, ZNF395, TP53INP2, LIPA, PRRG4, THEM6, DISP2, ELOVL2, MYD88, DBT, HBS1L, MORF4L2, CAMK1G, SLC25A45, FANCA, KLF10, HSPB8, LSG1, MINDY3, SMARCD1, DNAH3, TVP23B, KITLG, PPM1F, MMUT, TJP1, CACNA1G, PSORS1C1, SMARCD2, GLB1L, NFIX, ST6GALNAC4, UNKL, RTN4, PSD3, MAN1A1, GALNT10, F13A1, GCNT3, COL16A1, KCNMA1, ZFAND2A, SGPP1, DHCR24, RNF181, IGSF21, KCNK3, RELB, RAPGEF5, ELF3, NDFIP2, PPP1R15A, ITGB7, TRDN, EDA, BEX4, OSBPL6, ARG2, TUT7, AKTIP, KCNC4, DUSP1, PTMS, AIFM2, HEBP1, TMX4, PGLYRP2, SYT17, TSLP, MCCC2, BRD3, DFFB, TSPAN8, FAM117A, EMC3, COL12A1, TRIM49D1, RAB31, CCDC126, IVL, GREB1L, SLC25A48, TRIB3, UAP1L1, COPE, LYNX1, CTU2, ZPLD1, KDM1A, CYRIB, ZBTB10, KIF20A, PPARGC1B, CDS1, GSTA2, TIAM1, FOXN1, ANXA9, EEIG2, ALAS1, ZWINT, CCDC12, ITGB5, STEAP2, TP53BP2, GAS6, SH3GLB2, WDR3, SERPINB8, GALNTL6, LAMTOR5, ZNF264, KRT81, LDLRAD3, GPLD1, UFC1, ZNF18, SEMA3C, NPC1, SYNPO2L, CBLN2, GAB2, PCDHB6, DENND1C, NCAM2, OTULINL, RNF122, LPGAT1, SLC39A14, RHAG, ASF1B, CCDC88B, RAB1A, MAP3K8, THRB, BANK1, GPSM1, ZNF74, REPS2, ZNF454, MAGEA11, PFKFB2, PEG10, PRKX, PSMA3, VPS26B, CST2, TDRP, ELOVL4, PCDHB11, AADAT, NCOA7, CCDC160, SALL2, TSPAN33, ANKH, BZW1, CNDP2, GCH1, TTC14, PEG3, NQO1, HSPG2, TBC1D10C, HSPA12B, EPHB3, TNK2, KCNG3, LIMS1, AP1B1, RNF170, PKIB, CROT, KNTC1, SFMBT1, PTPRQ, LPAR3, ZCCHC8, CHST12, SAMD8, ID1, TSPAN15, DCST1, PTGR3, EPS15L1, BOK, SLC37A1, HSD17B11, EMP2, SLC10A7, HSD11B2, CERT1, HS3ST1, RNF20, AGT, COL18A1, STON2, NUP93, BCL2L11, PGR, IGF1R, ATOSA, SHISA2, KDM2B, FECH, RDH11, L3MBTL3, RAD54B, IGSF3, CPOX, YARS1, ATP2A3, SLC33A1, ATP2B1, UBE2E3, SGPL1, KDM5B, FLT4, PCNA, ZNF765, PXYLP1, VWA5B2, MIEN1, WNT4, BCOR, AKNA, CACNB3, WBP4, ERBB3, MALT1, MYCBP2, PRKD3, SLC26A1, RHOC, RCAN1, CEP68, SLC47A2, PCDHGA10, INPP4B, RPS3A, LRG1, SCD5, FAM117B, SMYD2, KLF15, GANC, TUBA1A, PKMYT1, GPR176, ATF4, CREB3L4, CAMKK1, GMCL1, CREBL2, TTC7B, AARS1, CLSTN3, HIBADH, AGO4, HMG20B, PPP6R2, DHTKD1, BCAR1, CLCN2, PLXDC1, ACAA2, ABCD1, SLC27A4, RAD21, TMC3, ALDH5A1, E2F6, ME1, SLC35B4, CTNNBL1, TARS1, FBRSL1, DSEL, TNFAIP3, NEDD9, CDH1, PAK1IP1, OS9, PHPT1, SLC37A4, TRIM28, MAPK11, PCDHB8, ZNF470, ENTPD8, LACTB2, SPIRE2, ZFP28, CRACD, SLC45A4, CNOT6L, FLOT2, TMBIM6, MINPP1, SUN1, CERS4, NCCRP1, PTS, MAOA, PSME2, PMAIP1, SUV39H2, LASP1, MMAA, PLCD1, SDC2, OSGIN1, TMEM38B, YOD1, NAT2, LPIN1, ALOXE3, EHBP1L1, FRAT2, SP4, INTS7, PYM1, SH3RF1, COMT, TUBG1, MICALL1, ANKRD13B, POU2AF3, FRK, CREB1, FAM110B, MIER3, TCAF2, TMEM9B, PTPN6, POLD1, SLC35A2, FHOD1, ARMCX3, HSD17B7, MAF, NHERF1, HR, SCARB1, DSTN, ATF3, TTC13, SP3, ZMIZ1, EPHA3, DEFB132, CNN2, C6orf52, DCK, RNF44, ORAI2, EFS, ANKRD29, ST6GALNAC6, PCSK5, CDK2AP1, PPM1D, SH3PXD2B, PTPRH, ACTA2, DIP2A, DNAJC1, CTBP2, TMTC4, LSM11, RNF138, SPDEF, NFIA, OTX1, CCDC71L, NEK10, MID1, PRKCD, CD9, HSPB1, DHRS7, EMD, CAMK2D, SPTBN5, FYN, CYSTM1, IL1RAPL1, SLC7A6, GLYATL1, RANBP3L, SLC25A42, AQP4, PHIP, TLCD5, MRPL11, ZNF618, KIF1A, OTUD7B, CD22, RARB, LIMS4, NPY1R, EOLA1, AMACR, LRP1, CABLES2, SUFU, GLUD1, SLC17A5, H2AX, PDLIM7, PSENEN, VLDLR, PER1, MTMR11, RGMB, SNAPC2, MYO7A, USP10, ZNF273, SLC12A4, POTEI, ZNF275, EEF2K, LPXN, BAG3, MYO1D, SLC9A1, STXBP2, TSHZ1, HOXB13, BMI1, CSRNP2, DLL3, MAGED4B, CCDC24, SLC16A7, SRPRA, SAGE1, STXBP6, TPM3, DNAJC12, BCHE, OSTC, LTO1, IQSEC1, TLE1, ELF1, HFE, BCL3, SLX4, NT5DC2, SF3B3, COMMD7, CUEDC1, ARF4, MCFD2, MAPKAPK3, SRCIN1, FAM234B, HOMER3, POLR1D, RFK, MCM6, TRERF1, KLHL24, WTIP, YDJC, EPHA7, CSNK1G3, PAQR4, POLE4, HMGCR, NEK6, SYS1, SEMA4A, TMC6, NOTCH1, MEF2C, NIPSNAP1, RGL1, NHERF2, LZTFL1, PASK, SLC25A13, TLCD1, PFDN6, LRP8, ZNG1E, PITPNM2, HIGD1A, CEBPG, HM13, FOXM1, CEP170, PACS1, SPECC1L, EPHX2, RAB3A, EMP1, ARPC4, RCL1, MAGI1, TCF4, GDF15, NSMAF, EML6, USP13, WLS, ACTN4, ELMOD1, CCDC17, AFAP1L2, PRDX5, TUBB, RGPD8, C8orf33, HES6, MMP11, CNGB3, ELL, PRKCA, KREMEN2, EIF2AK4, BCAR3, SMARCA2, OGFRL1, SERTAD1, SAPCD2, NVL, MYCL, GLUD2, VSTM2L, TSLIG1, FBXO16, TYMS, TMPRSS3, CAT, ANKRD28, NBPF12, CLIP2, ZNF714, COTL1, TM4SF1, ABR, OAZ3, TMSB15A, WWTR1, RREB1, CYB561D1, PSAP, SLC7A7, GMPPA, CTDSP1
